Paper: PMC10028957
Gene lists read by software from the paper's tables and supplementary files (Rummagene). Names were converted to human gene symbols, whatever the organism studied; row order is not kept.

Column: media-2.xlsx-ST5_HCLEpiJejClusterMarkers-Unnamed_6
Caption: not cluster with any of the major EEC subtypes (Extended Data Fig. 3a, b, **Supplementary Table 4**)
Genes (95): ANKRD22, B2M, SI, SERPINA1, GSTA2, FABP1, RGS1, GSTA1, RPL21, GUCA2A, CHGB, MT-CO3, BEST4, PDIA2, ACE, SELENOP, SCGN, ENPP7, GC, RPS29, RPS3, DEFA6, REG1A, ITLN1, DMBT1, TFF3, SCG5, ALDOB, GHRL, HSD17B2, CD74, ZG16, CYP3A4, FTL, SPINK4, AKR1B10, REG4, GUCA2B, APOC3, MUC2, PCSK1N, HLA-DRA, RPL27A, APOA1, MT-ATP8, MGST3, SOX4, APOA4, CPA2, HLA-B, RPLP1, OLFM4, ADIRF, LYZ, CHGA, KRT20, RPS2, REG3A, RNASE1, RPS6, RPL7, RPL13, HES1, SPIB, CA7, PRSS2, HLA-DRB1, MT-ND1, CDHR2, CFTR, SCG2, APOB, FOS, MT-CYB, BCAS1, PLA2G2A, ITLN2, ALDH1A1, RBP2, SLC12A2, RPL4, JCHAIN, RPS14, GIP, MT-ND5, CBR1, CD24, CLCA1, KRT72, FCGBP, DEFA5, DNAJB1, ACTB, MLN, RPS27

Column: media-2.xlsx-ST6_GCAJejunumMarkers-Unnamed_6
Caption: not cluster with any of the major EEC subtypes (Extended Data Fig. 3a, b, **Supplementary Table 4**)
Genes (95): FABP2, RPL5, CD24, DDIT4, TRPM5, BEST4, SELENOP, TPM1, SPINK4, PPP1R15A, RPLP0, BMX, APOC3, GUCA2B, MGST3, TM4SF20, JUN, FYB1, OLFM4, HPGDS, RPS24, IRAG2, SERPINA1, REG1A, CFTR, RPS8, RPL32, SLC26A3, APOA4, CYP3A4, SAT1, CD74, CLCA1, MT1H, RPS2, TMPRSS15, GSTA1, CHGB, MUC2, FTH1, PEBP1, CALM1, FCGBP, RPL15, AZGP1, MT1M, GUCA2A, CHGA, RPS7, SH2D6, DNAJB1, APOB, UBE2C, HSP90AA1, SLC46A1, MT1G, RPS18, HSPA1B, NR4A1, HMGB1, RPS21, APOA1, AVIL, TUBA1B, PLCG2, ENPP7, CA7, HSPH1, GPX2, FOS, COX7C, ELF3, HMGN2, CYP3A5, PCK1, REG3A, MT2A, HMGB2, RBP2, CA2, LCT, TFF3, H2AZ1, PHGR1, RPL37, CKS2, HSPB1, RPL10A, STMN1, IFI27, REG4, FABP1, BAG3, MLN, CCK

Column: media-2.xlsx-ST7_GCAJejunumOXTMarkers-Supplementary_Table_7_Genes_differentially_expressed_between_cells_expressing_OXT_and_not_in_the_jejunum_Gut_Cell_Atlas_dataset
Caption: not cluster with any of the major EEC subtypes (Extended Data Fig. 3a, b, **Supplementary Table 4**)
Genes (49): APOC3, MYO1A, NR4A1, HSPA8, DMBT1, APOA4, EDF1, CD74, ANGPTL4, TM4SF5, OXT, GADD45G, PRAP1, UGT1A1, GPX4, SLC27A4, AKR7A3, RPS6, RBP2, UBB, IFI27, ROMO1, ATP5F1D, CD9, REG1A, ALPI, EPCAM, RPS26, CDHR5, ADIRF, PIGR, POLR2L, EDN2, PCK1, PHGR1, RPS7, ALKBH7, DGAT1, APOA1, NBL1, C19orf33, SLC6A19, CTSD, NDUFS7, RBBP8NL, ALDOB, KHK, OLFM4, REEP6
